Paper: PMC12686428 (part 9 of 10)
Source: Rummagene, which extracts columns of genes from supplementary tables. Genes are given as human symbols even where the study used another organism, and not in the table's order.

Column: 12276_2025_1573_MOESM2_ESM.xls-Supplementary_Table_14-Unnamed_4
Genes (2314): A1BG, A1CF, AADAC, AAK1, AARS1, AASS, ABAT, ABCA1, ABCA6, ABCA8, ABCB4, ABCC2, ABCC3, ABCC6, ABCC9, ABCD3, ABCG5, ABHD2, ABI1, ABI3, ABLIM3, ACAA1, ACAA2, ACACB, ACADM, ACADS, ACADSB, ACADVL, ACAP1, ACAP2, ACAT1, ACAT2, ACO1, ACOX1, ACP1, ACP5, ACSF2, ACSL1, ACSL5, ACSM2A, ACSM2B, ACSM5, ACTG1, ACTR3, ADAM10, ADCY1, ADD3, ADGRA3, ADGRE5, ADGRG6, ADH1A, ADH1B, ADH1C, ADH4, ADH6, ADI1, ADIPOR1, ADRM1, AFF4, AFM, AFP, AGL, AGMO, AGTRAP, AGXT, AHCYL1, AHNAK, AIF1, AIP, AK3, AK4, AKAP13, AKIRIN1, AKIRIN2, AKNA, AKR1B1, AKR1C1, AKR1C2, AKR1C4, ALB, ALDH1A1, ALDH1B1, ALDH1L1, ALDH4A1, ALDH5A1, ALDH6A1, ALDH8A1, ALDOA, ALKBH7, ALOX5AP, AMBP, AMFR, AMN, AMT, ANAPC11, ANAPC13, ANAPC15, ANAPC16, ANG, ANGPTL4, ANKRD12, ANKRD44, ANO1, ANO6, ANP32A, ANP32B, ANP32E, ANPEP, ANTKMT, ANXA1, ANXA11, ANXA2, ANXA5, ANXA6, AOX1, AP1S2, AP2B1, AP2M1, APBB1IP, APCS, APEX1, APLP2, APOA1, APOA2, APOA5, APOB, APOBEC3C, APOBEC3G, APOC2, APOC3, APOF, APOL1, APOL3, APOL6, APOM, APP, APRT, AQP9, AR, AREG, ARF1, ARF5, ARF6, ARG1, ARHGAP30, ARHGAP35, ARHGAP45, ARHGDIA, ARHGDIB, ARHGEF10L, ARHGEF26, ARID4B, ARL2BP, ARL4A, ARL4C, ARL5A, ARL6IP1, ARL6IP5, ARLN, ARPC1A, ARPC1B, ARPC2, ARPC3, ARPC4, ARPC5, ARPC5L, ARRB2, ARRDC3, ARSD, ARSL, ASAH1, ASGR1, ASGR2, ASH1L, ASL, ASNSD1, ASPDH, ASPG, ASPSCR1, ASS1, ATF4, ATF5, ATF7IP, ATM, ATOH8, ATOX1, ATP13A3, ATP1B1, ATP1B3, ATP5F1A, ATP5F1C, ATP5F1D, ATP5F1E, ATP5MC1, ATP5MC2, ATP5ME, ATP5MF, ATP5MG, ATP5MJ, ATP5PB, ATP5PD, ATP5PO, ATP6AP1, ATP6V0D1, ATP6V0E1, ATP6V1F, ATP6V1G1, AVPR1A, AZGP1, B2M, B3GAT3, BAAT, BABAM1, BAD, BAG1, BAIAP2, BANF1, BAX, BAZ1A, BAZ2A, BBLN, BBX, BCAS2, BCO2, BDH1, BHMT, BHMT2, BID, BIN2, BLOC1S1, BLOC1S2, BLOC1S6, BLVRB, BNIP3L, BOK, BOLA3, BORCS7, BPHL, BPTF, BRD2, BRD7, BRI3, BRMS1, BROX, BSG, BTF3, BTF3L4, BTG2, BTN3A2, BUB3, BUD31, C11orf24, C12orf57, C12orf75, C14orf119, C15orf40, C1QA, C1QB, C1QBP, C1QC, C1R, C1RL, C1S, C1orf115, C1orf162, C1orf21, C1orf56, C2, C22orf39, C2orf72, C3, C4BPA, C5, C6, C8A, C8B, C9, C9orf78, CAB39, CACFD1, CACUL1, CACYBP, CALCOCO2, CALD1, CALHM6, CALM1, CALM2, CALM3, CAMTA1, CANX, CAP1, CAPNS1, CAPZA1, CAPZB, CARD16, CASP1, CASP4, CAT, CAVIN2, CBX3, CBX6, CCDC107, CCDC12, CCDC124, CCDC167, CCDC59, CCDC85B, CCDC90B, CCL3, CCL4, CCL5, CCM2, CCND1, CCND3, CCNDBP1, CCNH, CCNI, CCS, CCT2, CCT3, CCT4, CCT5, CCT8, CD163, CD164, CD2, CD247, CD2BP2, CD320, CD36, CD37, CD3D, CD3E, CD4, CD44, CD48, CD52, CD53, CD55, CD59, CD68, CD69, CD7, CD74, CD9, CD93, CD99, CDC123, CDC26, CDC37, CDC40, CDC42, CDC42SE2, CDH1, CDH2, CDHR5, CDK2AP2, CDKN1B, CEBPB, CELF1, CELF2, CEMIP2, CERS2, CES1, CES2, CES3, CETN2, CFB, CFH, CFHR1, CFI, CFP, CHCHD10, CHCHD2, CHCHD7, CHDH, CHID1, CHMP2A, CHMP2B, CHMP3, CHMP4B, CHMP5, CHN2, CHRD, CHRNA4, CHST12, CHST13, CIAO2A, CIAO2B, CIB1, CIDEB, CINP, CISD3, CITED2, CKLF, CKS1B, CLDN1, CLEC2B, CLEC2D, CLIC1, CLK1, CLMN, CLPP, CLTA, CLU, CMBL, CMC1, CMTM3, CMTM6, CNBP, CNIH4, CNKSR3, CNOT12, CNOT6L, CNOT7, CNPY2, CNPY3, COA1, COA4, COA6, COA8, COASY, COBLL1, COL18A1, COL27A1, COMMD3, COMMD6, COMT, COPE, COPS3, COPS6, CORO1A, CORO1B, COTL1, COX14, COX17, COX20, COX4I1, COX5A, COX5B, COX7A2, COX7A2L, COX7B, COX7C, CPB2, CPEB4, CPM, CPN2, CPNE1, CPNE3, CPS1, CPT1A, CRBN, CREB3L3, CREBRF, CREG1, CRELD2, CREM, CRIP1, CRIP2, CRIPT, CRLS1, CRYL1, CSK, CSKMT, CSNK2B, CST3, CST7, CSTA, CSTB, CTDNEP1, CTDSP1, CTH, CTNND1, CTSC, CTSH, CTSL, CTSS, CTSW, CTSZ, CUEDC2, CUX2, CXADR, CXCL16, CXCL2, CXCR4, CYB5A, CYBA, CYCS, CYP1A2, CYP27A1, CYP2A6, CYP2B6, CYP2C18, CYP2C8, CYP2C9, CYP2D6, CYP39A1, CYP3A4, CYP3A5, CYP4A11, CYP4A22, CYP4F2, CYP4F3, CYP8B1, CYRIB, CYSTM1, CYTIP, CZIB, D2HGDH, DAB2, DAD1, DARS1, DAZAP2, DBNL, DCAF11, DCAF7, DCAF8, DCK, DCTN3, DCTN6, DDAH2, DDIT4, DDOST, DDT, DDX24, DDX39A, DDX46, DDX6, DECR1, DECR2, DEFB1, DEK, DENND10, DENND2D, DENR, DERL1, DERL2, DGAT2, DGKZ, DGUOK, DHCR24, DHPS, DHRS1, DHRS7, DHTKD1, DMAC1, DMGDH, DNAJB1, DNAJC15, DNAJC19, DNAJC22, DNAJC4, DNAJC7, DNAJC8, DNASE1L3, DNASE2, DOCK8, DOK2, DPH3, DPYS, DPYSL2, DR1, DRAM2, DRAP1, DRG1, DSP, DST, DSTN, DUS1L, DUSP1, DUSP2, DYNC1I2, DYNLL1, DYNLL2, DYNLRB1, DYNLT1, EAPP, EBAG9, EBP, ECHDC2, ECI2, EEF1B2, EEF1D, EEIG1, EFHD1, EFHD2, EFNA1, EGFL7, EHHADH, EI24, EIF1, EIF1AX, EIF1AY, EIF1B, EIF2A, EIF2S2, EIF2S3, EIF3D, EIF3E, EIF3F, EIF3G, EIF3H, EIF3I, EIF3L, EIF3M, EIF4A1, EIF4A2, EIF4A3, EIF4E, EIF4G1, EIF4G2, EIF4H, EIF5, EIF5A, ELF1, ELL2, ELOB, ELOC, ELOF1, ELOVL5, EMC10, EMC4, EMC6, EMP3, ENG, ENO1, ENPP1, ENSA, ENY2, EPB41L4B, EPB41L5, EPHX1, EPHX2, EPS8L2, ERBB3, ERG28, ERGIC3, ERH, ERICH1, ERLEC1, ERLIN1, ERP44, ERRFI1, ESD, ESPN, ESR1, ETFA, ETFB, ETFRF1, ETNK2, ETS1, EVI2A, EVI2B, EVL, EXOSC1, EZR, F10, F11, F12, F2, F2R, F5, F7, F9, FAAH, FABP1, FAH, FAM204A, FAM20A, FAM20C, FAM3C, FAM50A, FAM89B, FANCC, FASN, FBP1, FBXO17, FCER1G, FCGR3A, FCN3, FDFT1, FDPS, FDX1, FERMT3, FEZ2, FGA, FGB, FGFR1OP2, FGL1, FGL2, FGR, FIS1, FKBP11, FKBP1A, FKBP2, FKBP3, FKBP5, FKBP8, FLI1, FLNA, FLOT1, FMNL1, FMO3, FMO5, FN1, FNBP1, FNDC4, FNTA, FOS, FOSB, FOXA2, FOXN3, FOXP1, FRG1, FST, FTCD, FTH1, FUNDC2, FURIN, FUS, FXYD1, FXYD5, FYB1, FYN, FYRD1, FZD5, G3BP2, G6PC1, GABARAP, GABARAPL2, GABPB1, GADD45B, GADD45G, GADD45GIP1, GALNT2, GANAB, GAPDH, GATM, GBE1, GBP1, GC, GCA, GCDH, GCGR, GCHFR, GCKR, GCLC, GCLM, GDA, GDI2, GFER, GFUS, GGCX, GGNBP2, GGT1, GHITM, GHR, GIMAP1, GIMAP2, GIMAP4, GIMAP6, GIMAP7, GJB1, GLDC, GLG1, GLIPR1, GLO1, GLRX3, GLRX5, GLUD1, GLYAT, GLYATL1, GLYCTK, GMFG, GNAI2, GNAS, GNB1, GNB2, GNG11, GNG2, GNG5, GNL3, GNLY, GNMT, GNPNAT1, GOLIM4, GOT1, GOT2, GPAM, GPAT4, GPATCH8, GPBP1, GPD1, GPLD1, GPR65, GPRC5C, GPSM3, GPT, GPT2, GPX1, GPX4, GRB14, GRB2, GRHPR, GRINA, GRN, GSN, GSPT1, GSTA1, GSTK1, GSTP1, GTF2F1, GTF2H5, GTF3C6, GUK1, GYG1, GYPC, GYS2, GZMA, GZMH, GZMK, GZMM, H1-10, H1-2, H2AJ, H2AZ1, H2AZ2, H3-3A, H4C3, H6PD, HAAO, HABP2, HACD3, HACL2, HADH, HAMP, HAO1, HAO2, HAX1, HBA1, HBA2, HBB, HBP1, HCLS1, HCST, HDAC1, HDAC2, HDAC6, HDDC2, HDGF, HERPUD1, HEXB, HGD, HGFAC, HIBADH, HIGD2A, HIKESHI, HINT1, HIPK1, HJV, HLA-A, HLA-B, HLA-C, HLA-DMA, HLA-DPA1, HLA-DPB1, HLA-DQA1, HLA-DQB1, HLA-DRA, HLA-DRB1, HLA-DRB5, HLA-E, HLA-F, HLF, HMGA1, HMGB1, HMGB2, HMGCS1, HMGCS2, HMGN1, HMGN2, HMGN3, HMOX1, HMOX2, HNF4A, HNRNPA0, HNRNPA3, HNRNPD, HNRNPDL, HNRNPF, HNRNPH3, HNRNPR, HNRNPU, HNRNPUL1, HOPX, HP, HP1BP3, HPN, HPR, HPS1, HPS5, HPX, HRG, HSBP1, HSD11B1, HSD17B13, HSD17B4, HSD17B6, HSD3B7, HSF1, HSP90B1, HSPA5, HSPB1, HSPE1, HSPG2, HTATIP2, HYAL1, IAH1, ICAM2, ICAM3, ID1, ID2, ID3, IDH1, IDH3G, IDI1, IDS, IER2, IER3IP1, IER5, IFI16, IFI27, IFI27L2, IFI35, IFITM1, IFITM2, IFNAR2, IFNGR2, IFT25, IGBP1, IGF1, IGF2, IGFALS, IGFBP1, IGFBP2, IGFBP4, IGFBP7, IK, IKZF1, IKZF3, IL10RA, IL10RB, IL13RA1, IL16, IL17RC, IL1RAP, IL2RG, IL32, IL6R, IL6ST, ILF2, IMMP1L, IMP3, IMPDH2, INPP5D, INSR, INTS1, IQGAP1, IQGAP2, IRF1, IRF2, IRF3, IRS1, IRS2, ISCA1, ISCA2, ISCU, ISG15, ISG20, IST1, ITGA1, ITGAE, ITGB1BP1, ITGB2, ITIH1, ITIH2, ITIH3, ITIH4, ITM2A, ITPA, ITPR2, ITPRID2, ITSN2, IVNS1ABP, JAGN1, JCHAIN, JKAMP, JMJD1C, JOSD2, JPT1, JTB, JUN, JUNB, JUND, KCNK6, KCTD12, KCTD20, KDELR1, KDELR2, KDM8, KDSR, KGD4, KHK, KIAA1143, KIAA2013, KIF22, KIF5B, KLF13, KLF2, KLF3, KLF4, KLF6, KLF9, KLKB1, KLRB1, KLRD1, KLRF1, KMT2A, KMT2E, KRT10, KRT18, KRT8, KRTCAP2, KXD1, LAGE3, LAMB2, LAMTOR1, LAMTOR2, LAMTOR4, LAMTOR5, LAP3, LAPTM5, LARP1B, LARP4, LARP7, LBH, LBP, LCAT, LCK, LCP1, LCP2, LDHA, LDHB, LDHD, LDLR, LEAP2, LEPR, LEPROT, LEPROTL1, LGALS1, LGALS3, LGALS9, LGMN, LIFR, LIMD2, LIMS1, LIPA, LIPC, LIPG, LITAF, LLPH, LMAN1, LMO4, LMO7, LNPEP, LNX2, LONP2, LPA, LPAR6, LPCAT3, LPIN1, LPIN3, LRG1, LRP1, LRP10, LRP5, LRP6, LRRFIP1, LSM1, LSM10, LSM2, LSM3, LSM4, LSM5, LSM6, LSM7, LSM8, LSP1, LSR, LST1, LTA4H, LTAP1, LTB, LTBP3, LUC7L3, LY96, LYAR, LYN, LYPLA1, LYRM4, LYZ, M6PR, MACF1, MACROH2A1, MAD1L1, MAF, MAF1, MAFB, MAGI1, MAGOH, MALSU1, MAMDC4, MAN1A1, MAN2A1, MANF, MAOB, MAP1LC3B, MAP2K2, MAP3K13, MAPK1, MAPRE1, MARCHF2, MARCKS, MARCKSL1, MASP1, MASP2, MAT1A, MAT2A, MAT2B, MATK, MAX, MBD2, MBD3, MBL2, MCEE, MCL1, MCTS1, MCUR1, MDFIC, MDH1, MDH2, MDM4, MEA1, MEAF6, MECP2, MED10, MED28, MED29, MEF2C, METAP2, METTL23, METTL5, METTL9, MFSD1, MGMT, MGST1, MGST3, MICOS10, MICOS13, MIDN, MIEN1, MIER1, MIF, MIMS2, MKNK2, MLX, MLXIPL, MMADHC, MME, MMP24OS, MMUT, MOB1A, MOCS2, MOGAT2, MORF4L1, MPC2, MPDZ, MPHOSPH8, MRC1, MRFAP1, MRPL10, MRPL13, MRPL14, MRPL15, MRPL16, MRPL17, MRPL19, MRPL20, MRPL21, MRPL23, MRPL3, MRPL32, MRPL33, MRPL34, MRPL36, MRPL40, MRPL41, MRPL43, MRPL51, MRPL54, MRPL55, MRPL57, MRPL9, MRPS11, MRPS12, MRPS15, MRPS16, MRPS18B, MRPS18C, MRPS21, MRPS23, MRPS31, MRPS34, MRPS6, MS4A6A, MS4A7, MSMO1, MSN, MSRB1, MST1, MT-ATP8, MT1G, MT1H, MT1M, MT1X, MT2A, MTCH1, MTCH2, MTDH, MTHFD1, MTHFS, MTIF3, MTTP, MVB12A, MVD, MXD4, MYC, MYCBP2, MYDGF, MYG1, MYH14, MYL12A, MYL12B, MYL6, MYLIP, MYLK, MYO1B, MYO1F, MYORG, MZT2A, MZT2B, NAA10, NAA38, NACA, NADK2, NAGLU, NAMPT, NANS, NAP1L1, NAP1L4, NAPRT, NARF, NAV2, NAXE, NBDY, NBEAL1, NCBP2AS2, NCF1, NCKAP1L, NCOA3, NCOR1, NCOR2, NDFIP1, NDRG2, NDUFA11, NDUFA12, NDUFA13, NDUFA2, NDUFA5, NDUFA6, NDUFA8, NDUFAB1, NDUFAF3, NDUFAF8, NDUFB10, NDUFB3, NDUFB4, NDUFB5, NDUFB6, NDUFB8, NDUFC1, NDUFC2, NDUFS2, NDUFS3, NDUFS4, NDUFS6, NDUFS7, NDUFS8, NDUFV2, NECAP2, NEDD8, NEMF, NENF, NEU4, NFE2L1, NFIA, NFIC, NFKBIA, NICOL1, NID1, NINJ1, NIPBL, NKAP, NKG7, NME1, NME4, NMRK1, NNT, NOL7, NOP10, NOP53, NOP56, NOP58, NOSIP, NPC2, NPM1, NQO2, NR1I3, NR2F6, NSA2, NSD1, NSMF, NSUN6, NTAN1, NTHL1, NUCB1, NUCB2, NUCKS1, NUCLEOLIN, NUDC, NUDT16, NUDT3, NUDT5, NUP214, NUPR1, OAF, OAT, OAZ1, OCIAD2, OCLN, ODF2L, OGDHL, OLA1, ONECUT2, ORM1, ORMDL1, ORMDL2, ORMDL3, OSGIN1, OST4, OSTC, OSTF1, OTUB1, OXA1L, OXLD1, P4HB, PA2G4, PABPC1, PABPC4, PAFAH1B2, PAH, PAIP2, PAK2, PANK1, PAPOLA, PAPSS2, PARK7, PARL, PARP1, PARP8, PAWR, PAXX, PBLD, PC, PCBP1, PCBP2, PCF11, PCK1, PCK2, PCNP, PCSK6, PCSK7, PCYOX1, PDAP1, PDCD10, PDCD2, PDCD4, PDCD5, PDE3B, PDHB, PDIA3, PDIA4, PDK4, PDLIM1, PDLIM2, PDLIM5, PDXDC1, PECAM1, PEX16, PEX2, PFDN1, PFDN2, PFDN4, PFDN5, PFDN6, PFN1, PGAM1, PGK1, PGLS, PGLYRP2, PGM1, PGRMC1, PHB1, PHB2, PHF14, PHF20, PHF5A, PHF8, PHGDH, PHIP, PHLDA1, PHPT1, PICALM, PIGP, PIK3IP1, PIK3R1, PILRB, PIM1, PINK1, PIP4K2A, PIPOX, PITHD1, PJA2, PKM, PKN1, PLA2G2A, PLAAT3, PLAC8, PLD3, PLEC, PLEK, PLEKHB2, PLEKHJ1, PLG, PLIN1, PLIN2, PLIN5, PLOD2, PLP2, PLPBP, PLSCR1, PLXNB1, PNISR, PNRC1, PNRC2, POLR1D, POLR1H, POLR2E, POLR2F, POLR2G, POLR2I, POLR2J, POLR2J3, POLR2K, POLR3GL, PON3, POP5, POP7, POR, PPA1, PPARA, PPARGC1A, PPDPF, PPIA, PPIB, PPIG, PPP1CA, PPP1CB, PPP1R11, PPP1R15A, PPP1R18, PPP1R1A, PPP1R2, PPP1R7, PPP2CA, PPP2R1A, PPP2R1B, PPP2R3C, PPP2R5C, PPP2R5E, PPP3CA, PPP4C, PPT1, PRAP1, PRCP, PRDM1, PRDX6, PRELID1, PRF1, PRG4, PRKAG2, PRKAR1A, PRKCB, PRKCH, PRMT1, PRMT2, PRNP, PROC, PRODH2, PROS1, PROX1, PROZ, PRPF38A, PRPF38B, PRPF40A, PRR13, PRSS23, PSAT1, PSENEN, PSIP1, PSMA2, PSMA4, PSMA5, PSMA7, PSMB2, PSMB3, PSMB4, PSMB5, PSMB6, PSMB7, PSMB8, PSMB9, PSMC1, PSMC2, PSMC3, PSMD13, PSMD14, PSMD4, PSMD6, PSMD8, PSMD9, PSME1, PSME2, PSMF1, PSMG2, PSMG3, PTBP3, PTEN, PTGES3, PTGR1, PTMA, PTMS, PTP4A1, PTPN12, PTPN18, PTPN6, PTPN7, PTPRB, PTPRC, PTPRE, PTPRF, PWP1, PYCARD, QDPR, QPRT, RAB10, RAB11A, RAB11B, RAB13, RAB17, RAB1A, RAB27A, RAB32, RAB4A, RAB5C, RAB5IF, RAB6A, RAB7A, RABAC1, RAC1, RAC2, RACK1, RAD21, RAD23A, RALBP1, RAMP3, RAN, RANBP1, RAP1A, RAP1B, RARRES2, RASSF5, RASSF7, RB1, RBBP4, RBCK1, RBIS, RBM17, RBM23, RBM3, RBM39, RBM42, RBM8A, RBMS1, RBP7, RBPJ, RBX1, RCAN1, RCL1, RCSD1, RDH16, REEP5, REEP6, REL, RERE, RESF1, RETREG1, REXO2, RFC1, RFK, RFNG, RGS1, RGS10, RGS2, RHOA, RHOB, RHOC, RHOG, RICTOR, RIDA, RIPOR2, RNASE1, RNASE6, RNASEH2B, RNASEH2C, RNASET2, RND3, RNF10, RNF114, RNF115, RNF128, RNF145, RNF152, RNF167, RNF181, RNF213, RNF5, RNF7, RNH1, RNPS1, ROCK1, RPA2, RPA3, RPAIN, RPH3AL, RPL10, RPL10A, RPL11, RPL12, RPL13, RPL13A, RPL14, RPL15, RPL17, RPL18, RPL18A, RPL19, RPL22, RPL22L1, RPL23, RPL23A, RPL24, RPL26, RPL27, RPL27A, RPL28, RPL29, RPL3, RPL30, RPL31, RPL32, RPL34, RPL35A, RPL36, RPL36A, RPL36AL, RPL37, RPL37A, RPL39, RPL41, RPL5, RPL6, RPL7, RPL7A, RPL7L1, RPL8, RPL9, RPLP0, RPLP1, RPLP2, RPN1, RPS10, RPS11, RPS12, RPS14, RPS15, RPS15A, RPS16, RPS17, RPS18, RPS2, RPS20, RPS21, RPS23, RPS24, RPS25, RPS26, RPS27, RPS27A, RPS27L, RPS29, RPS3, RPS3A, RPS4X, RPS4Y1, RPS5, RPS6, RPS7, RPS8, RPS9, RPSA, RRBP1, RSBN1L, RSL1D1, RSL24D1, RSRP1, RSU1, RTN3, RTRAF, RWDD1, RXRA, S100A11, S100A13, S100A16, S100A4, S100A6, S100A8, S100A9, SAA4, SAMHD1, SAR1A, SAR1B, SARAF, SARDH, SASH3, SAT1, SC5D, SCAMP2, SCAND1, SCAP, SCARB1, SCML1, SCP2, SDC1, SDC2, SDC4, SDCBP, SDF2, SDF4, SDHA, SDHB, SDHC, SDHD, SDS, SEC11A, SEC11C, SEC14L1, SEC14L2, SEC16B, SEC61A1, SEC61B, SEC61G, SEL1L, SELENBP1, SELENOI, SELENOK, SELENOP, SELENOS, SELENOW, SEMA4G, SEPTIN6, SEPTIN7, SEPTIN9, SERBP1, SERF2, SERINC3, SERINC5, SERPINA10, SERPINA11, SERPINA4, SERPINA5, SERPINA6, SERPINA7, SERPINB1, SERPINC1, SERPIND1, SERPINE1, SERPINF2, SERPING1, SF1, SF3B1, SF3B2, SF3B5, SFPQ, SFT2D1, SFXN1, SFXN5, SGK1, SH3BGRL, SH3BGRL3, SH3BP5, SH3GLB1, SH3PXD2A, SHARPIN, SHC2, SHISA5, SHMT1, SHMT2, SHROOM1, SIAH2, SIGMAR1, SIL1, SIVA1, SKA2, SKAP1, SKP1, SLA, SLBP, SLC10A1, SLC11A2, SLC13A5, SLC16A2, SLC17A4, SLC17A9, SLC1A1, SLC22A1, SLC22A3, SLC22A7, SLC23A2, SLC25A13, SLC25A18, SLC25A3, SLC25A37, SLC25A39, SLC25A47, SLC25A5, SLC25A6, SLC27A2, SLC27A5, SLC2A2, SLC2A3, SLC2A4RG, SLC35B1, SLC35D1, SLC37A4, SLC38A10, SLC38A2, SLC38A3, SLC38A4, SLC39A14, SLC39A5, SLC43A1, SLC66A2, SLC67A1, SLC7A2, SLC7A7, SLCO1B1, SLCO1B3, SLCO2B1, SLFN5, SLTM, SLU7, SMAD2, SMAP2, SMARCA1, SMARCA5, SMARCB1, SMC3, SMCHD1, SMCO4, SMDT1, SMIM12, SMIM14, SMIM15, SMIM19, SMIM20, SMOC1, SMS, SNF8, SNRPA1, SNRPB, SNRPB2, SNRPC, SNRPD1, SNRPD2, SNRPD3, SNRPE, SNRPF, SNRPG, SNRPN, SNX10, SNX2, SNX3, SNX5, SNX6, SOCS3, SOD1, SON, SORBS1, SORBS2, SORD, SORL1, SP100, SPAG7, SPCS1, SPCS2, SPCS3, SPI1, SPINK1, SPOP, SPP2, SPTBN1, SRA1, SRD5A1, SREBF1, SREK1IP1, SRGN, SRI, SRM, SRP14, SRP9, SRPK2, SRRM1, SRSF2, SRSF3, SRSF7, SRSF8, SS18L2, SSB, SSBP1, SSBP3, SSBP4, SSNA1, SSR2, SSR3, SSR4, SSU72, ST6GAL1, STAB1, STAG2, STARD10, STARD3NL, STEAP3, STK10, STK17A, STK17B, STK24, STK4, STMN1, STMP1, STOML2, STRAP, STX10, STXBP2, SUB1, SUCLG1, SUCLG2, SUGT1, SULT1A1, SULT1E1, SULT2A1, SUMO1, SUMO2, SUPT4H1, SURF4, SVBP, SVIP, SYF2, SYNCRIP, SYNGR2, SYS1, SYT7, SYVN1, SZRD1, TACC1, TAF11, TAF12, TAF1D, TAF9, TALDO1, TAOK3, TAPBP, TAT, TAX1BP1, TBC1D10C, TBC1D2B, TBCB, TCEA1, TCEA3, TCEAL8, TCEAL9, TCF25, TCF4, TCF7L2, TCIRG1, TCN2, TDG, TDO2, TECR, TENM1, TERF2IP, TES, TF, TFPI, TFR2, TFRC, TGFB1, TGFBR2, TGM2, TGOLN2, THNSL2, THOC7, THRAP3, THYN1, TIMM13, TIMM17B, TIMM44, TIMM8B, TIMM9, TIMP1, TIMP2, TJP2, TKFC, TKT, TLCD4, TLE4, TLE5, TLK1, TM2D1, TM2D3, TM4SF1, TM4SF4, TM4SF5, TMA16, TMA7, TMBIM6, TMED2, TMED3, TMED4, TMEM106B, TMEM107, TMEM109, TMEM120A, TMEM126A, TMEM126B, TMEM134, TMEM141, TMEM147, TMEM14B, TMEM14C, TMEM160, TMEM165, TMEM167A, TMEM176B, TMEM179B, TMEM18, TMEM205, TMEM219, TMEM230, TMEM243, TMEM37, TMEM50A, TMEM59, TMEM63B, TMEM70, TMEM82, TMEM9B, TMPRSS6, TMSB10, TMSB4X, TMT1A, TNFAIP3, TNFAIP8, TNFRSF14, TNFRSF1B, TNFSF10, TNRC6A, TNRC6B, TOMM20, TOMM22, TOP1, TOR1AIP2, TP53INP1, TPGS1, TPI1, TPM3, TPM4, TPP1, TPR, TPRKB, TPT1, TRA2A, TRA2B, TRAF3IP3, TRAM1, TRAPPC1, TRAPPC2L, TRIB1, TRIM38, TRIOBP, TRIR, TRMT112, TSC22D3, TSC22D4, TSG101, TSHZ2, TSKU, TSLIG1, TSPAN3, TSPAN4, TSPO, TSPYL1, TSSC4, TST, TTC1, TTC36, TTC38, TTR, TUBA1A, TUBA1B, TUBA4A, TUBB4B, TUSC2, TWF2, TXN, TXN2, TXNDC12, TXNDC17, TXNIP, TXNL1, TXNL4A, TYMP, TYROBP, TZMP1, U2SURP, UBA52, UBAC2, UBALD2, UBB, UBC, UBE2A, UBE2B, UBE2D2, UBE2D3, UBE2E1, UBE2E3, UBE2F, UBE2I, UBE2J1, UBE2J2, UBE2K, UBE2L3, UBE2L6, UBE2R2, UBL5, UBR4, UBXN1, UBXN4, UCP2, UFC1, UFD1, UFM1, UGDH, UGP2, UGT1A1, UGT2A3, UGT2B10, UGT2B15, UGT2B4, UGT2B7, UGT3A1, ULK1, UNC50, UPB1, UPF3A, UPP1, UQCC2, UQCC3, UQCR10, UQCR11, UQCRB, UQCRC2, UQCRFS1, UQCRH, UQCRQ, URM1, UROS, USE1, USF2, USP16, UTRN, UXT, VAMP2, VAMP3, VAMP5, VAMP8, VAPA, VASP, VAV2, VDAC1, VDAC3, VEGFA, VIM, VKORC1, VMA21, VMA22, VNN1, VOPP1, VPS28, VPS29, VPS35, VPS4B, VPS51, VSIR, VTI1B, VTN, WAC, WAS, WASF2, WBP2, WDR1, WDR83OS, WEE1, WIPF1, WTAP, XCL2, XDH, XRCC5, XRCC6, XRN2, YAF2, YBEY, YBX1, YBX3, YIPF4, YME1L1, YPEL3, YPEL5, YTHDC1, YTHDF2, YWHAB, YWHAE, YWHAG, YWHAQ, YY1, ZBED11, ZBTB20, ZBTB38, ZC3H13, ZC3HAV1, ZCCHC17, ZDHHC4, ZEB2, ZFAND1, ZFAND6, ZFP36, ZFP36L1, ZFP36L2, ZKSCAN1, ZMAT2, ZNF106, ZNF207, ZNF281, ZNF428, ZNF524, ZNF655, ZNF706, ZNF90, ZNHIT3, ZNRD2, ZSWIM7, ZYG11B, ZYX
